Paper: PMC11707259
Source: Rummagene, which extracts columns of genes from supplementary tables. Genes are given as human symbols even where the study used another organism, and not in the table's order.

Column: ECE3-15-e70774.nxml-TABLE_3-ID
Genes (5): MT-ND5 MT-ND4L MT-ND1 MT-ATP6 MT-ND3

Column: ECE3-15-e70774-s012.xlsx-Sheet1-Unnamed_3
Genes (12): MT-ND1 MT-ND2 MT-ND4 MT-ND6 MT-CO1 MT-ND4L MT-ND5 MT-ATP6 MT-CO3 MT-CYB MT-CO2 MT-ND3

Column: ECE3-15-e70774-s001.xlsx-Sheet1-Supplementary_16_Ka_Ks_for_the_13_mitochondrial_protein-coding_genes_of_the_28_spider_mitogenomes_examined
Genes (10): MT-ND2 MT-ND6 MT-ATP8 MT-ND3 MT-ATP6 MT-ND4L MT-ND5 MT-ND1 MT-ND4 MT-CYB
